Paper: PMC5953833
Source: Rummagene, which extracts columns of genes from supplementary tables. Genes are given as human symbols even where the study used another organism, and not in the table's order.

Column: v1.xml-Table_1-Protein
Genes (8): SERPINB6 IFI30 EEF1A1 COG3 HSP90AB1 FLNB COPA IGFBP7
